Gene lists read by software from the paper's tables and supplementary files (Rummagene). Names were converted to human gene symbols, whatever the organism studied; row order is not kept.

Genes (7): SMC1A KDM6A DDX3X PCDH19 USP9X KDM5C HDAC8
Column: v1.xml-Table_1-Gene

Paper: PMC11392613
